Paper: PMC6584732
Gene lists read by software from the paper's tables and supplementary files (Rummagene). Names were converted to human gene symbols, whatever the organism studied; row order is not kept.

Column: 41598_2019_45269_MOESM3_ESM.xlsx-keywords-search_strings_for_DIOPT; 41598_2019_45269_MOESM3_ESM.xlsx-DIOPT-Unnamed_3
Caption: (PTHRP), that also regulate Pi excretion in higher species3, are missing in flies20 (Table **S3**)  Table S3
Genes (28): ABCC6, ANKH, CYP24A1, CYP27B1, DMP1, ENPP1, FAM20C, FGF23, FGFR1, FGFR2, FGFR3, FGFR4, GALNT3, KL, MEPE, PHEX, PTH, PTH1R, PTHLH, SFRP4, SLC17A1, SLC20A1, SLC20A2, SLC34A1, SLC34A2, SLC34A3, VDR, XPR1

Column: 41598_2019_45269_MOESM3_ESM.xlsx-DIOPT-search_date_10_31_2018
Caption: (PTHRP), that also regulate Pi excretion in higher species3, are missing in flies20 (Table **S3**)  Table S3
Genes (27): ABCC6, ANKH, CYP24A1, CYP27B1, DMP1, ENPP1, FAM20C, FGF23, FGFR1, FGFR2, FGFR3, FGFR4, GALNT3, KL, MEPE, PHEX, PTH, PTHLH, SFRP4, SLC17A1, SLC20A1, SLC20A2, SLC34A1, SLC34A2, SLC34A3, VDR, XPR1
